Paper: PMC10827928 (part 1 of 2)
Gene lists read by software from the paper's tables and supplementary files (Rummagene). Names were converted to human gene symbols, whatever the organism studied; row order is not kept.

Column: 401_2024_2683_MOESM1_ESM.xlsx-Supplementary_Table_1-Epilepsy_Data_Gene_ID
Genes (774): AAK1 ABAT ABHD16A ABHD6 ABI1 ABI2 ABLIM1 ACAA2 ACADM ACADSB ACADVL ACAT2 ACBD7 ACLY ACO2 ACOT13 ACSBG1 ACSL4 ACSL6 ACTC1 ACTG1 ACTN1 ACTN2 ACTN4 ACTR10 ACTR1A ACTR2 ACTR3 ACTR3B ADAM22 ADAP1 ADD2 ADO ADSL AFG3L2 AGPAT1 AGPAT5 AHSA1 AIMP1 AK3 AKR1A1 AKR1B1 ANK2 ANK3 ANKFY1 ANLN ANXA2 AP2A1 AP2A2 AP2M1 AP3B2 AP3M2 AP3S1 APMAP APOE APOO ARCN1 ARF4 ARF6 ARFGAP1 ARFGAP2 ARHGAP1 ARHGAP21 ARHGAP23 ARL15 ARL6IP5 ARPC1A ARPC4 ASAH1 ATAD3A ATG4B ATIC ATL1 ATP1A1 ATP1A3 ATP1B1 ATP1B2 ATP2B1 ATP2B3 ATP5F1B ATP5F1D ATP5F1E ATP5ME ATP5MF ATP5MG ATP5PD ATP5PF ATP6V0A1 ATP6V0D1 ATP6V1A ATP6V1B2 ATP6V1C1 ATP6V1H B4GAT1 BCAS1 BCAT1 BCKDHA BCKDK BDH1 BIN1 BLVRA BLVRB BPNT1 CAB39 CACNA1E CADM3 CALR CAMK2A CAMK2B CAMK2D CAMKV CARM1 CBX3 CC2D1A CCDC22 CCDC6 CCT5 CCT6A CCT7 CCT8 CD81 CDC37 CDH13 CDH2 CDK5 CEND1 CHCHD3 CHCHD6 CHDH CIAPIN1 CKAP5 CKB CKMT1A CLDN11 CLIP1 CLTC CLUH CMPK1 CNP CNTNAP1 COASY COL4A1 COPB2 COPS8 CORO1C CORO2B COTL1 COX5A COX5B COX6B1 COX6C COX7A2 COX7A2L CPD CPNE3 CPNE6 CPNE8 CPPED1 CRKL CRMP1 CRYAB CS CSE1L CSNK2B CST3 CTBP1 CTTNBP2 CUL5 CUTA CYB5A CYB5B CYC1 CYRIA CZIB DBNL DBT DCLK2 DCTN3 DDX39B DGKZ DIP2B DIP2C DLGAP1 DLST DMAC2L DMD DMXL2 DNAH8 DNAJA2 DNAJB2 DNM1 DNM1L DNM2 DNM3 DPP6 DPYSL2 DPYSL3 DPYSL4 DSTN DTD1 DYNC1H1 DYNLL1 DYNLL2 ECHDC1 ECHS1 EEF1A2 EHD1 EHD3 EIF2AK2 EIF2S1 EIF3E EIF3J EIF4E ELAVL1 ELAVL3 ELMOD1 EMC1 EMC2 ENAH ENO1 ENO2 EPB41L3 EPHA4 EPHX1 EPS15L1 ERP29 ESD ESYT2 ETFB ETHE1 EXOC7 FAF2 FAM171A1 FARSB FBXO2 FDPS FGF1 FGF12 FH FKBP1A FKBP2 FKBP8 FSD1 FUBP1 GABARAPL2 GABBR1 GABBR2 GABRA1 GANAB GAPDH GATD1 GATD3 GATM GBE1 GCDH GCSH GDAP1 GDAP1L1 GDI1 GFUS GIT1 GLG1 GLO1 GLRX5 GLS GNA11 GNAI1 GNAI2 GNAO1 GNAQ GNAZ GNB1 GNB2 GNG2 GNG4 GNL1 GNPDA1 GPD1L GPI GPM6B GPR158 GPRIN1 GRB2 GRM5 GRPEL1 GSTP1 H1-0 H1-5 H2AC14 H2AZ2 HADHA HAGH HAPLN2 HARS1 HEBP1 HGS HIBCH HINT1 HINT2 HINT3 HMGB1 HMOX2 HNRNPA2B1 HNRNPDL HNRNPH1 HNRNPH2 HNRNPK HNRNPR HNRNPU HP1BP3 HPRT1 HSD17B8 HSDL2 HSP90AB1 HSP90B1 HSPA12A HSPA12B HSPA1B HSPA4 HSPA4L HSPA6 HSPA8 HSPBP1 HSPD1 HSPH1 HTRA2 IDH3G ILF2 ILF3 ILK IMMT IMPDH2 INA INPP4A IPO5 IPO7 IRS2 ISCU IST1 ITPKA IVD KARS1 KBTBD11 KCNAB2 KHSRP KIF3A KIFAP3 KLC1 KLC2 L2HGDH LAMA2 LAMTOR3 LANCL1 LANCL2 LARS1 LCMT1 LDHB LIN7A LIN7C LMNA LMNB2 LRP1 LRRC57 LSAMP LYNX1 LYPLA2 LYSMD2 MACROH2A1 MADD MAP1B MAP2K4 MAP4 MAPK1 MAPK10 MAPK3 MAPRE2 MARCKS MAST3 MAT2A MBP MCTS1 MDH2 ME1 ME2 ME3 MECR MFN2 MICOS13 MLEC MOB1B MON2 MPI MRPL19 MT-ND1 MTSS2 MYG1 MYL12A NACA NADK2 NAGK NANS NAP1L1 NAP1L4 NAPA NAPB NAXD NBEA NCALD NCAM2 NCDN NCEH1 NCKAP1 NCKIPSD NDRG2 NDUFA11 NDUFA12 NDUFA13 NDUFA5 NDUFA8 NDUFAB1 NDUFAF3 NDUFB10 NDUFB4 NDUFB5 NDUFB6 NDUFB8 NDUFB9 NDUFC2 NDUFS2 NDUFS4 NDUFS7 NDUFV1 NEBL NECAP1 NECTIN1 NEFL NEFM NELL2 NEMF NENF NHERF1 NIPSNAP1 NIPSNAP3B NME1 NNT NONO NPLOC4 NRBP2 NRXN1 NTM NTRK3 NUCKS1 NUCLEOLIN NUDT2 NUMBL NUTF2 OCIAD1 OGA OLA1 OLFM1 OPALIN OXCT1 OXSR1 PABPC1 PACSIN1 PAK1 PALM2AKAP2 PCLO PDCD6 PDE1A PDHB PDK3 PDXK PEA15 PEBP1 PFKL PFKM PFKP PFN2 PGAM1 PGAM5 PGAP1 PGK1 PGRMC2 PHYHIPL PIP4K2A PIP4K2B PIP4K2C PIP5K1C PKM PLAA PLD3 PLEKHB1 PLPBP PMPCB PNPLA8 PNPT1 POTEE PPFIA1 PPIA PPM1E PPME1 PPP1CA PPP1CC PPP1R21 PPP1R7 PPP1R9B PPP2CB PPP2R1A PPP2R5C PPP2R5D PPP3CA PPP6C PPT1 PRAF2 PRDX1 PRDX5 PREPL PRKAR1B PRKAR2A PRKAR2B PRKCA PRKCB PRKCG PRKDC PRPS1 PRR36 PRRT1 PSAP PSMA3 PSMA4 PSMB5 PSMB6 PSMC6 PSMD8 PTGES3 PTPN9 PTPRA PTPRD PTPRS PURA QDPR RAB10 RAB11B RAB12 RAB14 RAB1B RAB21 RAB39A RAB3A RAB3C RAB5B RAB5C RAB6A RAB7A RAB8A RAC1 RANGAP1 RAP1A RAP1GAP2 RAP2A RAPGEF2 RBMX RCN2 RDH11 RELCH RHEB RHOA RHOB RIDA RNH1 RPA3 RPL10 RPL12 RPL13 RPL13A RPL15 RPL18 RPL18A RPL22 RPL27 RPL27A RPL28 RPL29 RPL30 RPL31 RPL32 RPL34 RPL35A RPL38 RPL6 RPL7 RPL7A RPL8 RPLP0 RPLP1 RPLP2 RPS10 RPS11 RPS13 RPS14 RPS16 RPS18 RPS2 RPS20 RPS23 RPS25 RPS26 RPS27 RPS28 RPS3 RPS6 RPS7 RPS9 RPSA RTN3 RUVBL2 RYR2 S100A1 S100A6 S100B SAR1B SARS2 SBF1 SCAMP1 SCAMP5 SCARB2 SCD5 SCN2A SCN8A SEC13 SEC14L2 SEC23A SEPTIN6 SEPTIN7 SEPTIN8 SF3B1 SFXN1 SFXN3 SGTA SH2D5 SH3BGRL SH3GL2 SH3GL3 SHMT2 SIRT2 SLC16A2 SLC17A7 SLC1A1 SLC25A22 SLC25A4 SLC25A5 SLC25A6 SLC44A1 SLC44A2 SLC6A1 SLC7A5 SLC8A2 SMAP1 SND1 SNRPD2 SNRPF SOD1 SORD SPR SPTAN1 SPTBN1 SPTBN2 SRC SRP54 SRPK2 SRPRB SRSF2 SRSF3 SRSF9 SSBP1 STAM STMN2 STRAP STXBP1 SUCLA2 SUCLG1 SUGP2 SV2B SYN1 SYN2 SYN3 SYNGAP1 SYNGR3 SYNJ1 SYNPR SYP SYT1 SYT17 TAMM41 TARS1 TBC1D10B TBC1D9B TBCC TCP1 THY1 TIMCC TINAGL1 TKT TMED10 TMEM163 TMEM256 TMEM35A TMOD2 TMT1A TOM1 TOMM22 TOMM70 TPI1 TPP1 TPP2 TPT1 TRAPPC5 TSG101 TSTD1 TTC9 TTLL8 TUBA1A TUBA1B TUBA4A TUBB TUBB2A TUBB3 TUBB4A TUBB8 TWF2 TXNL1 TXNRD1 UBA1 UBA5 UBAP2L UBE2D3 UBE2K UBE2N UBE2O UBL4A UBQLN1 UCHL1 UGGT1 UQCC2 UQCRC1 UQCRC2 UQCRQ VAMP2 VAPA VARS1 VAT1L VCP VDAC1 VDAC3 VPS13A VPS26A VPS33A VPS52 VSNL1 VTA1 WARS1 WASF3 WASL WBP2 WDR1 WDR37 WDR44 WDR47 WFS1 WIPF2 XPO7 YWHAE YWHAH

Column: 401_2024_2683_MOESM1_ESM.xlsx-Supplementary_Table_1-NeuroPro_Gene_ID
Genes (752): AAK1 ABAT ABHD16A ABI1 ABI2 ABLIM1 ACAA2 ACADM ACADSB ACADVL ACAT2 ACBD7 ACLY ACO2 ACOT13 ACSBG1 ACSL4 ACSL6 ACTC1 ACTG1 ACTN1 ACTN2 ACTN4 ACTR10 ACTR1A ACTR2 ACTR3 ACTR3B ADAM22 ADAP1 ADD2 ADO ADSL AFG3L2 AGPAT1 AGPAT5 AHSA1 AIMP1 AK3 AKR1A1 AKR1B1 ANK2 ANK3 ANKFY1 ANLN ANXA2 AP2A1 AP2A2 AP2M1 AP3B2 AP3M2 AP3S1 APMAP APOE APOO ARCN1 ARF4 ARFGAP1 ARFGAP2 ARHGAP1 ARHGAP21 ARHGAP23 ARL15 ARL6IP5 ARPC1A ARPC4 ASAH1 ATAD3A ATG4B ATIC ATL1 ATP1A1 ATP1A3 ATP1B1 ATP1B2 ATP2B1 ATP2B3 ATP5F1B ATP5F1D ATP5F1E ATP5ME ATP5MF ATP5MG ATP5PD ATP5PF ATP6V0A1 ATP6V0D1 ATP6V1A ATP6V1B2 ATP6V1C1 ATP6V1H B4GAT1 BCAS1 BCAT1 BCKDHA BCKDK BDH1 BIN1 BLVRA BLVRB BPNT1 CAB39 CACNA1E CADM3 CALR CAMK2A CAMK2B CAMK2D CAMKV CARM1 CC2D1A CCDC22 CCDC6 CCT5 CCT6A CCT7 CCT8 CD81 CDC37 CDH13 CDH2 CDK5 CEND1 CHCHD3 CHCHD6 CHDH CIAPIN1 CKAP5 CKB CKMT1A CLDN11 CLIP1 CLTC CLUH CMPK1 CNP CNTNAP1 COASY COL4A1 COPB2 COPS8 CORO1C CORO2B COTL1 COX5A COX5B COX6B1 COX6C COX7A2 COX7A2L CPD CPNE3 CPNE6 CPPED1 CRKL CRMP1 CRYAB CS CSE1L CSNK2B CST3 CTBP1 CTTNBP2 CUL5 CUTA CYB5A CYB5B CYC1 CYRIA CZIB DBNL DBT DCLK2 DCTN3 DDX39B DGKZ DIP2B DIP2C DLGAP1 DLST DMAC2L DMD DMXL2 DNAH8 DNAJA2 DNAJB2 DNM1 DNM1L DNM2 DNM3 DPP6 DPYSL2 DPYSL3 DPYSL4 DSTN DTD1 DYNC1H1 DYNLL1 DYNLL2 ECHDC1 ECHS1 EEF1A2 EHD1 EHD3 EIF2AK2 EIF2S1 EIF3E EIF3J EIF4E ELAVL1 ELMOD1 EMC1 EMC2 ENAH ENO1 ENO2 EPB41L3 EPHA4 EPHX1 EPS15L1 ERP29 ESD ESYT2 ETFB ETHE1 EXOC7 FAF2 FAM171A1 FARSB FBXO2 FDPS FGF1 FGF12 FH FKBP1A FKBP2 FKBP8 FSD1 FUBP1 GABARAPL2 GABBR1 GABBR2 GABRA1 GANAB GAPDH GATD1 GATD3 GATM GBE1 GCDH GCSH GDAP1 GDAP1L1 GDI1 GFUS GIT1 GLG1 GLO1 GLRX5 GLS GNA11 GNAI1 GNAI2 GNAO1 GNAQ GNAZ GNB1 GNB2 GNG2 GNG4 GNL1 GNPDA1 GPD1L GPI GPM6B GPR158 GPRIN1 GRB2 GRM5 GRPEL1 GSTP1 H1-0 H1-5 H2AZ2 HADHA HAGH HAPLN2 HARS1 HEBP1 HGS HIBCH HINT1 HINT2 HINT3 HMGB1 HMOX2 HNRNPA2B1 HNRNPDL HNRNPH1 HNRNPH2 HNRNPK HNRNPR HNRNPU HP1BP3 HPRT1 HSD17B8 HSDL2 HSP90AB1 HSP90B1 HSPA12A HSPA1B HSPA4 HSPA4L HSPA6 HSPA8 HSPBP1 HSPD1 HSPH1 HTRA2 IDH3G ILF2 ILF3 ILK IMMT IMPDH2 INA INPP4A IPO5 IPO7 ISCU IST1 ITPKA IVD KARS1 KBTBD11 KCNAB2 KHSRP KIF3A KIFAP3 KLC1 KLC2 L2HGDH LAMTOR3 LANCL1 LANCL2 LARS1 LCMT1 LDHB LIN7A LIN7C LMNA LMNB2 LRP1 LRRC57 LSAMP LYNX1 LYPLA2 LYSMD2 MACROH2A1 MADD MAP1B MAP2K4 MAP4 MAPK1 MAPK10 MAPK3 MAPRE2 MARCKS MAST3 MAT2A MBP MCTS1 MDH2 ME1 ME2 ME3 MECR MFN2 MICOS13 MLEC MOB1B MON2 MPI MRPL19 MT-ND1 MTSS2 MYL12A NACA NADK2 NAGK NANS NAP1L1 NAP1L4 NAPA NAPB NAXD NBEA NCALD NCAM2 NCDN NCEH1 NCKAP1 NCKIPSD NDRG2 NDUFA11 NDUFA12 NDUFA13 NDUFA5 NDUFA8 NDUFAB1 NDUFAF3 NDUFB10 NDUFB4 NDUFB5 NDUFB6 NDUFB8 NDUFB9 NDUFC2 NDUFS2 NDUFS4 NDUFS7 NDUFV1 NEBL NECAP1 NECTIN1 NEFL NEFM NELL2 NEMF NENF NHERF1 NIPSNAP1 NIPSNAP3B NME1 NNT NONO NPLOC4 NRBP2 NRXN1 NTM NTRK3 NUCKS1 NUCLEOLIN NUDT2 NUMBL NUTF2 OCIAD1 OGA OLA1 OLFM1 OPALIN OXCT1 OXSR1 PABPC1 PACSIN1 PAK1 PALM2AKAP2 PCLO PDCD6 PDE1A PDHB PDK3 PDXK PEA15 PEBP1 PFKL PFKM PFKP PFN2 PGAM1 PGAM5 PGAP1 PGK1 PGRMC2 PHYHIPL PIP4K2A PIP4K2B PIP4K2C PIP5K1C PKM PLAA PLD3 PLEKHB1 PLPBP PMPCB PNPLA8 PNPT1 POTEE PPFIA1 PPIA PPM1E PPME1 PPP1CA PPP1CC PPP1R21 PPP1R7 PPP1R9B PPP2CB PPP2R1A PPP2R5C PPP2R5D PPP3CA PPP6C PPT1 PRAF2 PRDX1 PRDX5 PREPL PRKAR1B PRKAR2A PRKAR2B PRKCA PRKCB PRKCG PRKDC PRPS1 PRR36 PRRT1 PSAP PSMA3 PSMA4 PSMB5 PSMB6 PSMC6 PSMD8 PTGES3 PTPN9 PTPRA PTPRD PTPRS PURA QDPR RAB10 RAB11B RAB12 RAB14 RAB1B RAB21 RAB3A RAB3C RAB5B RAB5C RAB6A RAB7A RAB8A RAC1 RANGAP1 RAP1GAP2 RAP2A RAPGEF2 RBMX RCN2 RDH11 RELCH RHEB RHOA RHOB RIDA RNH1 RPA3 RPL10 RPL12 RPL13 RPL13A RPL15 RPL18 RPL18A RPL22 RPL27 RPL27A RPL28 RPL29 RPL30 RPL31 RPL32 RPL34 RPL35A RPL6 RPL7 RPL7A RPL8 RPLP0 RPLP1 RPLP2 RPS10 RPS11 RPS13 RPS14 RPS16 RPS18 RPS2 RPS20 RPS23 RPS25 RPS26 RPS27 RPS28 RPS3 RPS6 RPS7 RPS9 RPSA RTN3 RUVBL2 RYR2 S100A1 S100A6 S100B SAR1B SARS1 SARS2 SBF1 SCAMP1 SCAMP5 SCARB2 SCD5 SCN2A SCN8A SEC14L2 SEC23A SEPTIN6 SEPTIN7 SEPTIN8 SF3B1 SFXN1 SFXN3 SGTA SH2D5 SH3BGRL SH3GL2 SH3GL3 SHMT2 SIRT2 SLC16A2 SLC17A7 SLC25A22 SLC25A4 SLC25A5 SLC25A6 SLC44A1 SLC44A2 SLC6A1 SLC7A5 SLC8A2 SMAP1 SND1 SNRPD2 SNRPF SOD1 SORD SPR SPTAN1 SPTBN1 SPTBN2 SRC SRP54 SRPK2 SRPRB SRSF2 SRSF3 SRSF9 SSBP1 STAM STMN2 STRAP STXBP1 SUCLA2 SUCLG1 SV2B SYN1 SYN2 SYN3 SYNGAP1 SYNGR3 SYNJ1 SYNPR SYP SYT1 TAMM41 TARS1 TBC1D10B TBC1D9B TBCC TCP1 THY1 TIMCC TINAGL1 TKT TMED10 TMEM163 TMOD2 TMT1A TOM1 TOMM22 TOMM70 TPI1 TPP1 TPP2 TPT1 TRAPPC5 TSG101 TSTD1 TUBA1A TUBA1B TUBA4A TUBB TUBB2A TUBB3 TUBB4A TUBB8 TWF2 TXNL1 TXNRD1 UBA1 UBAP2L UBE2D3 UBE2K UBE2N UBE2O UBL4A UBQLN1 UCHL1 UGGT1 UQCC2 UQCRC1 UQCRC2 UQCRQ VAMP2 VAPA VARS1 VAT1L VCP VDAC1 VDAC3 VPS26A VPS33A VPS52 VSNL1 VTA1 WARS1 WASF3 WASL WBP2 WDR1 WDR37 WDR44 WDR47 WFS1 WIPF2 XPO7 YWHAE YWHAH

Column: 401_2024_2683_MOESM1_ESM.xlsx-Supplementary_Table_3-Gene
Genes (476): AASDHPPT ABCA8 ABHD14B ACAA1 ACLY ACSL1 ADAMTS1 ADAP1 AEBP1 AGRN AK1 AKR1A1 AKR1B1 AKR1C3 AKR7A2 ALDH1L1 ALG2 ANXA1 AP1M1 APBB1IP APCS APEX1 APOE APP APPL1 APPL2 APRT AQP1 ARFGEF3 ARHGDIA ARHGDIB ARL3 ARL8B ARPC1B ARRB1 ASAH1 ASMTL ASS1 ATG7 ATG9A ATP2B2 ATP5MC3 ATP6V0A1 ATP6V0D2 ATP6V1B2 ATP6V1D ATP6V1E1 ATP6V1H ATP9A BCAP31 BCAS3 BCL2L13 BLVRB BPHL BROX C1QA C1QB C1QC C1S C3 C4A C4BPA C9 CADM1 CADM3 CAMKK1 CAPG CAPS CASP1 CBR1 CBR3 CCDC22 CCN2 CD163 CD44 CD74 CDC73 CHADL CHGA CHI3L1 CHMP1A CHMP6 CKM CLCN6 CLIC1 CLSTN1 CLTCL1 CLU CMTR1 CNDP2 CNN3 CNRIP1 COL12A1 COL1A1 COL1A2 COL23A1 COL25A1 COL2A1 COL4A5 COPS4 COPS5 COPS6 COPS7B COPS8 COTL1 COX7A2L CP CPE CPNE6 CPS1 CPT1A CRK CRLF1 CRTAC1 CSNK1A1 CST3 CSTB CTHRC1 CTSB CTSD CTSV CUL2 CYBA CYBB DAZAP1 DAZAP2 DBT DCAF10 DDAH2 DDT DHRS7 DKK3 DNAJC5 DNM1 DUSP3 ECPAS EEF1B2 EFEMP1 EIF3L EMC2 ENAH ENO1 ENO2 ENOPH1 ENTPD1 ENTPD2 EPDR1 ERBB2 ERH ESYT1 ETF1 EZR F3 FAS FBLN1 FBLN2 FBXO2 FDPS FERMT2 FERMT3 FGA FGB FGF1 FGG FHL1 FILIP1 FKBP1A FKBP4 FKBP5 FLT1 FMNL1 FMOD FN3KRP FNTA FRZB FSCN1 FSD1L FTL GAS7 GATAD2B GATM GCLC GDF10 GFAP GFRA2 GMPS GNB2 GPC1 GPC4 GPC5 GPI GPNMB GREM2 GRK4 GRN GSPT1 GSTM3 GSTM5 GSTP1 GUCY1A1 H1-0 H1-5 HAGH HARS1 HDHD2 HLA-DPA1 HLA-DRA HLA-DRB1 HMGB1 HNRNPAB HOOK3 HPCAL4 HPX HRNR HS6ST1 HSDL2 HSP90AA1 HSP90AB1 HSPA6 HSPB1 HSPB6 HTRA1 ICAM1 IGFBP7 IMPDH1 INPP1 INPP4A IPO7 IQGAP2 IRGQ IST1 ITGAX ITGB2 ITGB3 ITGB5 JAM3 KCTD17 KPRP KRT1 KRT13 KRT14 KRT16 KRT17 KRT5 KRT6A KRT6B KRT78 KRT9 LAMTOR1 LCP1 LGALS3 LGALS9B LGI4 LHPP LIN7B LRP1 LTA4H LTF LXN LY6H MAPK3 MAPT MARCKSL1 MDK MECR MELTF MGST3 MIF MMAB MPC2 MPI MPV17 MSN MYH4 MYO6 NAE1 NAGK NANS NAP1L1 NAPRT NARS1 NCBP2AS2 NCDN NCF2 NCSTN NDP NDUFA11 NDUFB6 NDUFS4 NECAB1 NELL2 NIBAN2 NLGN2 NLRC4 NPNT NPTX1 NPTXR NQO1 NRXN1 NRXN2 NRXN3 NTN1 NUBP2 NXN OGN OLA1 OLFM1 OLFML1 OLFML3 OPCML OSBPL1A OSTF1 PACS1 PADI2 PAFAH1B2 PAFAH1B3 PALM PARS2 PARVA PCDHGA6 PDK2 PEA15 PFKFB2 PFKP PFN1 PGAM1 PGK2 PGM2 PGP PHGDH PHPT1 PIP4K2A PIP4P1 PLCB1 PLCD1 PLCG2 PLD3 PLEK PLTP PLXNB2 POTEI PPFIBP2 PPIA PPIB PPM1F PPME1 PRAG1 PREP PREPL PRPSAP1 PRPSAP2 PRR7 PRSS23 PRXL2B PSAP PSAT1 PSMB7 PSME1 PSMF1 PTGDS PTN PTPA PTPN6 PTPRC PTRHD1 PYGM RAB31 RAB39B RAB8B RABGGTA RAC2 RAPGEF6 RBP1 RDH14 RGN RNH1 RPL14 RPL22 RPS25 RRAGC RSPO3 RTCA RUNDC3A S100A1 S100A10 S100A13 SAMHD1 SCIN SCO1 SCRN1 SDC4 SDHD SEC14L2 SEMG1 SERPINA1 SERPINA3 SERPINC1 SERPINE2 SFRP1 SH3GL1 SLC1A4 SLC2A13 SLC2A3 SLC41A3 SLC4A4 SLC7A14 SLIT1 SLIT2 SMOC1 SNRPE SNX12 SNX2 SOD3 SPARCL1 SPOCK1 SPOCK2 SPOCK3 SPON1 SQSTM1 SRSF3 SSBP1 STAM STX12 STX8 SUSD2 SYT11 SYT5 TAGLN TFG TGFBI TGFBR3 THSD7A THY1 TIMM8A TIMP3 TKFC TMED5 TMEFF1 TMEFF2 TMPO TNC TOLLIP TOMM34 TPP1 TPPP3 TPT1 TRAPPC4 TRAPPC5 TRIM47 TUBB4A TXNDC17 TXNRD1 UBA1 UBA3 UBB UBE2D3 UBE2M UBE2O UBE2QL1 UCHL1 UNC13D USP14 VAMP7 VCAN VGF VIM VPS26A VPS35 VTI1B VTN VXN XPOT XYLT1 YWHAB YWHAE YWHAZ

Column: 401_2024_2683_MOESM1_ESM.xlsx-Supplementary_Table_4-Gene_ID
Genes (125): AARS1 AHSG AK1 ALDH2 AP3B2 APOE ARMC8 ARPC2 ARPC4 ATP6V0D1 ATP6V1B2 ATP6V1H C1QBP CA2 CALR CAMK2A CAMK2B CAMK2D CBR1 CDK5 CEND1 CKMT1A CNDP2 COX5B DNM1 DNM2 EEF1G EIF4A2 EPB41L3 FCER1G FHL1 GAS7 GLS GPI GSTM3 H2AC12 H2AC4 H2BC11 HNRNPA1 HNRNPA2B1 HNRNPK HSP90B1 HSPA12A HSPA5 IDH2 IGSF8 ITIH2 KCNAB2 KIF5A KIF5C LANCL1 LANCL2 LSAMP MAP1B MAP2 MAP4 MAPT MYH7B NAPB NDUFB10 NDUFV1 NSF NUCLEOLIN OXCT1 P4HB PDHB PDIA3 PFKP PGAM1 PIN1 PIP4K2A PIP4K2B PPIB PPP2R1A PRDX5 PRDX6 PSMC1 PSMC2 PSMC3 PSMC4 PSMC5 PSMD11 PSMD13 PSMD2 PSMD3 PSMD8 PURA RAB10 RAB2A RAB8B RANBP9 RPL11 RPS3 RTN1 RTN4 SCRN1 SEC22B SEPTIN11 SEPTIN6 SEPTIN8 SERPINF1 SLC3A2 SNAP91 SQSTM1 SRSF7 SSBP1 STXBP1 SYNGR1 SYNGR3 TKT TUBA8 TUFM UBA1 UBA52 UBB USP5 VAMP2 VDAC2 WDR1 WDR26 YWHAB YWHAG YWHAH YWHAQ ZNF365

Column: 401_2024_2683_MOESM1_ESM.xlsx-Supplementary_Table_5-Gene_ID
Genes (500): AARS1 ACOT7 ACTA1 ACTB ACTG1 ADD1 ADD3 AHNAK AK1 AK5 AKAP12 AKAP5 AMPH ANK2 AP1B1 AP1M1 AP2A1 AP2A2 AP2B1 AP2M1 AP2S1 AP3B2 AP3D1 AP3M2 AP3S1 APOE APP APPL1 ARAP2 ARC ARF3 ARF4 ARGLU1 ARHGAP1 ARHGDIA ARIH1 ARL3 ARL6IP4 ARL8B ARMC8 ARRB1 ATIC ATL1 ATP1A1 ATP1A2 ATP2B1 ATP2B3 ATP5F1A ATP5F1C ATP5ME ATP5MF ATP5PB ATP5PO ATP6V1A ATP6V1D ATP8A1 ATRIP BIN1 BLOC1S3 BLVRB BRD2 BRK1 C1QA C4B CACYBP CADPS CAMK2A CAMK2B CAMK2D CAMK2G CAMKV CANX CAP1 CAP2 CBR1 CBR3 CCDC152 CCDC174 CCDC177 CCDC6 CCDC85B CCDC92 CCT8 CDK5 CEP63 CFAP263 CFL1 CHMP1A CHMP1B CHMP3 CKB CLASP2 CLIP2 CLTA CLU CNDP2 CNP CNRIP1 COPS2 COPS3 COPS4 CORO1A CRIP2 CRMP1 CRP CRYAB CRYM CSDE1 CSNK1A1 CSNK1E CSNK2B CSRP1 CSTB CYRIA DAPK3 DCAF11 DCLK1 DCTN1 DDI2 DMTN DNAJB2 DNAJC17 DNAJC6 DNM1 DNM1L DNM2 DNM3 DPYSL2 DRC4 DSTN DYNC1H1 DYNC1LI2 DYNLL2 EDC4 EEF1A2 EFHD1 EHD3 EIF2B5 EIF3C EIF3D EIF3E EIF3M EIF4A2 EIF4H EIF5 EMD EMILIN3 ENO2 EPB41L1 EPB41L3 EPS15L1 ERCC5 EVL EZH1 FAF1 FAM81A FARSB FBXO2 FBXO41 FHL1 FKBP1A FKBP4 FLOT1 FSCN1 FSD1 GAD2 GAS7 GDAP1 GFAP GID4 GID8 GIGYF2 GNAO1 GNAQ GNAZ GNB1 GNB2 GNB5 GOLGA2 GPC1 GPI GPS1 GSK3B GSN GSTM3 H1-0 H1-3 H1-4 HDGFL2 HERC1 HK1 HNRNPA3 HP1BP3 HSP90AA1 HSP90AB1 HSPA12A HSPB1 HUWE1 IDH2 IDH3B INA ITPRIP JAKMIP1 KBTBD11 KCMF1 KIAA0513 KIF21A KIF3A KIF5B KIF5C KPLCE LANCL1 LANCL2 LASP1 LIN7C LOC102724023 LRIF1 LRRC47 LUC7L3 MADD MAEA MAP1A MAP1B MAP2 MAP2K1 MAP6 MAP7D1 MAP7D2 MAPK1 MAPK10 MAPK15 MAPK8IP2 MAPK8IP3 MAPRE2 MAPRE3 MAPT MBP MIA2 MLF2 MTCL3 MTURN MYH10 MYH7B MYH9 MYO18A MYO5A NAP1L1 NAP1L3 NAP1L5 NAPB NBPF6 NCDN NECAP1 NEFH NEFL NEFM NMT1 NPLOC4 NSF NSFL1C OGA OPTN OTUB1 OXR1 PACS1 PAFAH1B1 PAFAH1B3 PAK3 PALM PDCD6IP PDE1B PDIA3 PDXK PEA15 PFDN1 PFKL PFKM PFKP PGAM1 PGAM5 PGAP1 PGRMC1 PHYHIP PHYHIPL PIEZO2 PIN1 PIP4K2A PIP4K2B PIP4K2C PIP5K1C PJA2 PLCB1 PNMA8B PNN PPIA PPP1R12A PPP2CB PPP2R1A PPP2R2A PPP3CA PRDM1 PREP PRKACB PRKAR2B PRKCB PRKCG PRL PRPS2 PSD3 PSMC1 PSMC2 PSMC3 PSMC4 PSMC5 PSMC6 PSMD1 PSMD11 PSMD12 PSMD13 PSMD14 PSMD2 PSMD3 PSMD4 PSMD6 PSMD7 PSMD8 PSTPIP2 PTGES3 PTPA PTPN18 PTPN20 PYGB RAB6B RAB8B RABEP1 RAD23A RAN RANBP1 RANBP9 RAP1GAP RAP1GDS1 RASGRP4 RBM25 RCN2 RHEB RICTOR RMND5A RNF126 RNF168 RNPS1 RPL11 RPL15 RPL17 RPL19 RPL21 RPL23 RPL24 RPL27A RPL28 RPL29 RPL3 RPL31 RPL32 RPL35 RPL36AL RPS11 RPS14 RPS16 RPS17 RPS18 RPS20 RPS23 RPS25 RPS27 RPS4X RPS6 RPS8 RPS9 RTCA RTF1 RTN1 RTN4 RUFY3 RWDD2A SACM1L SCAI SCRN1 SDC4 SDCBP SEC22B SEPTIN11 SEPTIN3 SEPTIN5 SEPTIN7 SERPINB3 SFN SH3GL2 SHTN1 SIK3 SLC12A5 SLC1A3 SLC25A11 SLC25A12 SLC25A22 SLC25A4 SLC25A5 SMARCAD1 SNAP25 SNRNP70 SNRPA SNRPD2 SNRPD3 SNRPN SNX1 SPATS2 SPATS2L SPECC1 SPOCK1 SPOCK2 SPTAN1 SPTBN1 SPTBN2 SPTBN4 SQSTM1 SRP14 STRAP STUB1 STX1A STX1B STXBP1 STXBP2 SUB1 SUGT1 SV2A SYN1 SYN2 SYNE1 SYNJ1 SYT1 TAOK1 TASOR TAX1BP1 TBC1D10B TBCB TBCD TBCE TBK1 TECPR1 TNIK TOLLIP TOP2B TPM1 TPM3 TPM4 TPPP TRIM2 TUBA1A TUBA1B TUBA4A TUBB TUBB2A TUBB2B TUBB3 TUBB4A TUBB4B UBA1 UBB UBE2H UBE2N UBE2O UBQLN1 UBR1 UBR4 UBTF UCHL1 UQCRC2 USP14 USP25 USP5 VAMP2 VARS1 VPS26B VPS35 WDR1 WDR26 WDR37 WDR64 YARS1 YPEL5 YWHAB YWHAE YWHAG YWHAH YWHAQ YWHAZ ZACN ZFYVE27 ZIM3 ZNF365 ZZEF1
